Paper: PMC12640816
Source: Rummagene, which extracts columns of genes from supplementary tables. Genes are given as human symbols even where the study used another organism, and not in the table's order.

Column: DataSheet2.pdf-2-FOSB
Genes (30): MAPK10 PRKG2 CPLX1 DUSP5 SEMA7A NUPR1 PRRG4 ZNF430 SULF1 GBP1 TC2N ZNF551 STMN3 MAP3K7CL ZNF165 ZNF678 ADM2 RGS16 SETD7 HES4 FGD4 NUP62CL TM4SF1 TNFRSF9 CCDC121 AKAP6 GXYLT1 CALD1 PIH1D2 DUSP1

Column: DataSheet2.pdf-3-GCSAM
Genes (38): SRGAP2B CLIP1 BLOC1S6 ZNF680 ZNF714 DCP2 KITLG UBE2V1 ZNF227 DIAPH3 EXPH5 RAD51AP1 KCNAB1 PLCXD2 ATAD5 MPP7 ICA1L ATAD1 TTC33 ZW10 FKBP14 VGLL3 ZNF367 CCDC150 RELL1 DNAJC25 SLC5A3 CSNK1G1 ZNF664 LPP CDKN2AIP NOSTRIN RBL1 G3BP2 WBP4 CEP128 PLCB4 SYT1

Column: DataSheet2.pdf-4-CAVIN4
Genes (30): GOLGA6L10 TMEM154 CCNL1 HMGCS1 CFAP69 YPEL5 RBM44 TCP11L2 ADRB1 SCML1 TMOD2 CCNG2 SMPDL3A MCTP2 ITGA2 TRPC1 KLF7 C9orf72 SLITRK6 EREG CREBRF SHC4 SLC38A2 DDIT3 ZC3H6 ATP6AP2 TBC1D32 CAPRIN2 KLHL24 PHLDB2

Column: DataSheet2.pdf-5-MMD
Genes (34): MEX3C CD55 ZNF75D IL1RAP KLF3 KLF9 GOLGA6L9 H2BC21 RND3 ARFGAP3 B3GNT5 SLC7A11 NT5E RABGGTB SLFN5 GBP3 MXD1 CASP1 CLIP4 ZBTB26 ASAP2 FAS CLK1 CDC14A TRMT11 NAV3 TAF1D COQ10B HMGCR CASP4 BIRC3 CLDND1 C3 WDR19
